Paper: PMC12716744
Gene lists read by software from the paper's tables and supplementary files (Rummagene). Names were converted to human gene symbols, whatever the organism studied; row order is not kept.

Column: pone.0336792.s002.pdf-0-DMD; pone.0336792.s002.pdf-0-DMD_1
Genes (18): PARM1, LOC102723996, SULT1C2, CPS1, CASP5, PRR15, FGA, CDO1, DUSP4, CTSV, LRRC55, SLC49A3, CLTCL1, KREMEN2, H3C8, CA4, AKR1E2, CCN6

Column: pone.0336792.s004.xlsx-Table_S1-Gene_symbol
Genes (19): H3C8, CDO1, FGA, DMD, PRR15, DUSP4, KREMEN2, AKR1E2, CCN6, CPS1, CASP5, SLC49A3, LOC102723996, CLTCL1, CTSV, SULT1C2, PARM1, LRRC55, CA4
